Paper: PMC9630341
Source: Rummagene, which extracts columns of genes from supplementary tables. Genes are given as human symbols even where the study used another organism, and not in the table's order.

Column: Table_3.xlsx-probe_features-gene
Caption: DEGs expression level and their DNA methylation level was also investigated in UM ( **Table S3**)  The correlation between the DEGs expression level and their DNA methylation level in UM. *P < 0.05, **P < 0.01  Click here for additional data file
Genes (48): HPGD TSGA10IP ZNF334 NLRP2 MYBPC2 MYH14 ZSCAN1 MEGF10 ZNF208 GATA4 MSC DLL3 PEG3 ZNF835 CLEC11A SYNPR SYT3 DLGAP3 SCN8A KLK13 ZNF560 SLC16A5 MRAP GRIK3 LIMS2 EFS CHGB PCDHB9 SULT4A1 TBX2 ZNF415 PGR LRRC4B AHCYL2 KCNK2 BTBD10 ROPN1B CDC42BPG MPZ MYO7B DNALI1 CHRNB2 GSTA3 ASRGL1 CNTN3 ROPN1 PKLR RNF43
